Source: Rummagene, which extracts columns of genes from supplementary tables. Genes are given as human symbols even where the study used another organism, and not in the table's order.

Genes (15): ANXA1 ATF3 BCL3 COL1A1 CXCL2 CXCR4 FOSB JUNB NR4A1 NR4A3 PTGS2 SIK1 SOCS3 TGFB2 THBS1
Column: 41598_2024_67461_MOESM1_ESM.docx-0-Gene

Genes (55): ATP5F1B COX7C EEF1B2 EEF1G GAPDH HSP90AB1 NME1-NME2 NME2 OST4 PSMA6 RACK1 RPL10A RPL13A RPL15 RPL17 RPL17-C18orf32 RPL18A RPL19 RPL21 RPL23A RPL24 RPL26 RPL27A RPL28 RPL30 RPL32 RPL35 RPL35A RPL36 RPL36AL RPL38 RPL41 RPL7A RPL9 RPLP0 RPLP1 RPS10 RPS10-NUDT3 RPS11 RPS12 RPS14 RPS15A RPS16 RPS17 RPS2 RPS26 RPS27 RPS28 RPS4X RPS5 RPSA SRP14 TPI1 UBA52 UBB
Column: 41598_2024_67461_MOESM1_ESM.docx-1-Gene

Genes (10): ACSM3 CYB5A ETS2 FBXO21 GAMT IFIT3 JUNB PRDX6 SIK1 SPAG4
Column: 41598_2024_67461_MOESM1_ESM.docx-2-Gene

Genes (16): CETN2 NME2 RPL17 RPL24 RPL30 RPL36 RPL38 RPS11 RPS14 RPS27 RPS5 SF3B5 TFPI TMSB10 TUBA1C ZYX
Column: 41598_2024_67461_MOESM1_ESM.docx-3-Gene

Genes (10): ATF3 COL1A1 CXCR4 FOSB JUNB NR4A1 NR4A3 PTGS2 SIK1 THBS1
Column: 41598_2024_67461_MOESM1_ESM.docx-7-Genes

Genes (9): EEF1B2 EEF1G RPL13A RPL9 RPS14 RPS16 RPS2 RPSA UBA52
Column: 41598_2024_67461_MOESM1_ESM.docx-8-Symbol

Paper: PMC11258128
